Paper: PMC10914524
Gene lists read by software from the paper's tables and supplementary files (Rummagene). Names were converted to human gene symbols, whatever the organism studied; row order is not kept.

Column: mmc1.docx-0-Gene
Genes (8): CD163 CD86 CDC42 CSF1R DHRS9 GAPDH MRC1 NOS2

Column: mmc3.docx-0-Gene_name
Genes (6): CCL5 CDC42 CSF1R DHRS9 PZP UBE2V1
